Gene lists read by software from the paper's tables and supplementary files (Rummagene). Names were converted to human gene symbols, whatever the organism studied; row order is not kept.

Genes (25): AFP, BRIX1, CRABP2, DES, GATA4, IFITM2, IL6ST, KIT, LAMB1, LAMC1, LIFR, LIN28A, NES, NPPA, NR5A2, OLIG2, PECAM1, PTEN, RUNX2, SNAI1, SOX17, SOX7, SYP, TERT, TFCP2L1
Column: pone.0012533.s006.xls-Sheet1-Table_S1_Genes_not_differentially_expressed_less_than_2-fold_up_downregulated
Caption: Of those genes expressed in NANeG cells (Tables 2 and **S1**)  Genes not differentially expressed (less than 2-fold up/downregulated in one or both cell lines) in NANOGhigh and NANOGlow hESCs.(0.02 MB XLS)  Click here for additional data file

Paper: PMC2932718
